Paper: PMC7868380
Source: Rummagene, which extracts columns of genes from supplementary tables. Genes are given as human symbols even where the study used another organism, and not in the table's order.

Column: Table_1.XLSX-Sheet1-Unnamed_1
Caption: 0.05, fold-change >2 or <0.5, including 82 upregulated and 90 downregulated proteins (Figure 2, **Supplementary Table 1**)  Click here for additional data file
Genes (171): ATP5ME SON SPARCL1 CCAR1 CLEC3B IFT27 GPC1 TSC22D2 CAMSAP1 COPS8 PPBP ABCF2 ARVCF HACD2 FAM3C TRIM9 RNF11 JAM2 ARGLU1 DENND4B KGD4 DRG1 NDUFS5 FAM89B TXNRD2 YIPF5 PLEKHA6 IKBKG RABGAP1L TTLL12 ITGB8 UBE2R2 EIF2AK2 PAK2 FCHO2 RPS17 DYRK1A DGKB PICK1 STXBP1 USP54 GHITM EIF2B5 PPP1R12C DMXL1 PXK PPM1E BRSK1 ITSN2 RPS14 ITM2C TBCE DCTN6 AIDA VBP1 NUP50 GNB5 SMARCA2 PRELP BCLAF1 MPZL1 DDRGK1 VPS37C FAM241B RPA1 LRIG1 CLVS1 SVOP LACTB PRUNE1 TANC2 BAX USP4 CYB5R3 RIMOC1 MYO1B ARHGAP5 TXNDC17 GSTT1 AZGP1 HARS2 RBBP4 SYT11 NTM FAF2 USP8 DAB2IP SYNJ2BP TRIO KHDRBS3 SEC23IP MTFR1L ADGRL1 LRRFIP1 PFDN2 SLC2A1 GOPC SEPHS1 RIN1 PIP5K1A PYGL GSTT2 CUL4A SNAPIN KCNA1 ICAM1 ATXN2 SNF8 CBL PPP3CC ATP8A2 ARHGAP21 ATPAF2 C18orf32 TAGLN SGTA MAP4 FUS RPRD1B CFI MKRN2 STT3A LRRTM1 NDUFA5 RUFY1 CAMK2D ASPNAT S100A8 MPC2 OGN RMDN3 LSM2 BGN MAP4K2 TRAPPC2 TATDN1 HMGN1 H2BC13 ANKRD29 PISD RPL23A PLLP TNS3 ABRAXAS2 ARFIP1 LAMP2 LRRFIP2 MT-ATP6 RAB6A TMED10 GIPC1 STRN3 C6orf136 GCLM SIPA1L1 GTPBP1 AFM MT-ND4 H1-3 NOLC1 UQCR10 HECTD3 LRRC7 QRSL1 GNAL SEPTIN6 EGLN1 JPH3 TRAPPC2L ROCK1 LPCAT1

Column: fneur-11-626013.nxml--Gene
Caption: 2, Supplementary Table 1. The 10 most DEPs (upregulated and downregulated) are listed in **Table 2**  Top 10 upregulated and downregulated proteins in MTLE patients compared to controls by iTRAQFCHO2STXBP1TATDN1MPZL1NDUFA5SVOPATP5MENUP50MAP4K2RIN1RBBP4UQCR10EGLN1GSTT2SNAPINNDUFS5LRRTM1RPS17MTFR1LABCF2
Genes (20): GSTT2 NDUFS5 SNAPIN UQCR10 FCHO2 NDUFA5 ABCF2 MTFR1L MAP4K2 LRRTM1 RPS17 TATDN1 STXBP1 RIN1 EGLN1 RBBP4 NUP50 ATP5ME MPZL1 SVOP
